Paper: PMC12909554
Gene lists read by software from the paper's tables and supplementary files (Rummagene). Names were converted to human gene symbols, whatever the organism studied; row order is not kept.

Column: Table5.xlsx-markergene_M-Unnamed_6
Genes (1598): ABHD17A, ABI1, ABRACL, ACAA1, ACIN1, ACP1, ACSL1, ACTB, ACTG1, ACTN1, ADAM10, ADAM8, ADD1, ADD3, ADGRE5, ADI1, ADIPOR1, ADM, ADPGK, ADRM1, AFF4, AFTPH, AGO1, AGTRAP, AHNAK, AIF1, AIMP1, AIP, AK2, AKAP17A, AKAP9, AKR1A1, AKR7A2, ALDH2, ALDOA, ALKBH5, ALOX5, ALOX5AP, ALYREF, AMD1, AMPD2, ANAPC11, ANAPC16, ANKRD10, ANKRD11, ANKRD12, ANKRD13D, ANKRD28, ANP32A, ANP32B, ANP32E, ANXA1, ANXA11, ANXA2, AOAH, AP1G1, AP1S2, AP2S1, AP3B1, APBB1IP, APEX1, APLP2, APOL6, APPL1, APRT, ARF1, ARF4, ARF5, ARFGAP3, ARFGEF1, ARHGDIA, ARHGDIB, ARHGEF6, ARID1B, ARID2, ARID4A, ARID4B, ARID5A, ARIH1, ARL6IP1, ARL8A, ARL8B, ARMCX3, ARPC1B, ARPC3, ARPC5, ARPP19, ARRB2, ASAH1, ASH1L, ATF4, ATF6B, ATF7IP2, ATG16L2, ATG4B, ATOX1, ATP11B, ATP13A3, ATP1B3, ATP2A2, ATP2B1, ATP6AP1, ATP6V0B, ATP6V0C, ATP6V0E1, ATP6V1A, ATP6V1F, ATRAID, ATRX, ATXN1, ATXN10, ATXN2L, AUP1, AURKAIP1, B4GALT1, BACH1, BAG6, BANF1, BASP1, BAX, BAZ2A, BAZ2B, BBX, BCAS2, BCL10, BCL11A, BCL2A1, BCL3, BCL7C, BCLAF1, BDP1, BHLHE40, BIN1, BIN2, BIRC6, BLOC1S6, BLVRA, BLVRB, BNIP3L, BOD1L1, BPNT2, BPTF, BRAF, BRD4, BRD7, BRWD1, BSG, BST1, BTAF1, BTF3L4, BTG1, BTG3, BZW1, C1QBP, C5AR1, CACYBP, CALM1, CALM2, CALM3, CALU, CAPG, CAPN1, CAPNS1, CAPRIN1, CAPZA2, CARD16, CASP1, CASP8, CAST, CAT, CCAR1, CCDC12, CCDC186, CCDC85B, CCDC88A, CCND3, CCNG1, CCNI, CCNK, CCNL1, CCNT2, CCNY, CCPG1, CCT2, CCT3, CCT5, CCT6A, CCT8, CD164, CD300E, CD302, CD33, CD36, CD4, CD44, CD52, CD55, CD63, CD68, CD74, CD81, CD83, CD86, CD9, CD93, CD99, CDA, CDC40, CDC5L, CDK12, CDK13, CDK6, CDKN1A, CEBPB, CEBPD, CELF1, CELF2, CENPC, CEP350, CERK, CERS6, CFD, CFL1, CFP, CHCHD10, CHCHD5, CHD1, CHD2, CHD4, CHD9, CHMP2A, CHMP4A, CHMP5, CHURC1, CIB1, CIMAP1B, CIRBP, CISD2, CITED4, CLDND1, CLEC11A, CLEC12A, CLEC4A, CLEC7A, CLIC1, CLINT1, CLIP1, CLK1, CLN8, CLNS1A, CLTA, CLTB, CMTM3, CMTM7, CNDP2, CNIH4, CNOT1, CNOT2, CNOT8, CNPY3, CNTRL, COG3, COMMD3, COMMD7, COMMD9, COMT, COPA, COPB1, COPE, COPS2, COPS3, COPS6, COPZ1, CORO1A, CORO1B, CORO1C, COTL1, COX14, COX17, COX5A, COX5B, COX6A1, COX6B1, COX7A2, COX8A, COXFA4, CPD, CPEB4, CPNE1, CPPED1, CPSF6, CPSF7, CPVL, CRBN, CREBBP, CREBRF, CRIP1, CRTAP, CSF3R, CSGALNACT2, CSK, CSNK2A1, CSRNP1, CST3, CSTA, CSTB, CTDNEP1, CTDSP1, CTNNA1, CTNNB1, CTSA, CTSB, CTSC, CTSD, CTSH, CTSS, CTSZ, CUL3, CUL5, CWC15, CWC25, CXCL8, CYBA, CYBB, CYC1, CYLD, CYTH4, DAD1, DAP, DAZAP1, DBI, DCP1A, DCTN3, DCTN4, DCXR, DDHD1, DDIT3, DDIT4, DDOST, DDX17, DDX21, DDX24, DDX39B, DDX3X, DDX3Y, DDX42, DDX46, DDX5, DDX6, DECR1, DEDD2, DENND5A, DERL1, DGKZ, DHRS3, DHRS7, DHX15, DHX36, DIAPH1, DMXL2, DNAJA2, DNAJB11, DNAJB14, DNAJB6, DNAJC15, DNAJC2, DNAJC21, DNAJC3, DNAJC4, DNAJC7, DNM1L, DOCK2, DOK2, DOT1L, DPP7, DPYSL2, DRAP1, DSE, DUSP6, DUT, DYNC1H1, DYNC1LI2, DYNLL1, DYRK1A, EAF1, ECH1, ECHS1, EDEM1, EDF1, EEF1B2, EHBP1L1, EHD1, EID1, EIF1, EIF1AX, EIF2A, EIF2AK2, EIF2S2, EIF2S3, EIF3A, EIF3B, EIF3G, EIF4A1, EIF4A2, EIF4A3, EIF4B, EIF4E2, EIF4EBP1, EIF4G3, EIF5B, EIF6, ELAVL1, ELF2, EMC10, EMC6, EMC7, EMILIN2, EMP3, ENG, ENO1, ENSA, EP300, EPB41, EPS15, ERCC1, ERH, ERICH1, ERO1A, ERP29, ESYT2, ETF1, ETFA, ETFB, ETHE1, EWSR1, FAAP20, FAM107B, FAM133B, FAM162A, FAM50A, FAM53C, FAM91A1, FAR1, FBP1, FBXL5, FBXO11, FBXO7, FBXW5, FBXW7, FCER1G, FCGR2A, FCGRT, FCN1, FEM1C, FERMT3, FES, FGL2, FGR, FHL3, FIBP, FIS1, FKBP1A, FKBP2, FKBP5, FLII, FLT3, FNBP1, FNBP4, FNDC3B, FNIP1, FNIP2, FOSL2, FOXN3, FOXO3, FOXP1, FRG1, FTH1, FTL, FUBP1, FUNDC2, FUS, FXR1, FXYD5, G3BP2, G6PD, GABARAP, GABARAPL1, GADD45B, GALNT1, GAPDH, GAS7, GBP2, GCA, GCC2, GDI2, GGA2, GGNBP2, GIT2, GLIPR1, GLIPR2, GLRX, GLRX5, GLS, GLTP, GLUD1, GLUL, GMFB, GMFG, GNA12, GNA13, GNA15, GNAI2, GNAQ, GNAS, GNG2, GNG5, GNPTAB, GNS, GOLGA4, GOLGB1, GPATCH2L, GPBP1, GPBP1L1, GPCPD1, GPI, GPSM3, GPX4, GRHPR, GRINA, GRN, GRSF1, GSN, GSTK1, GSTO1, GSTP1, GTF2A2, GTF2I, GTF3C6, GTPBP4, GUK1, GYG1, GYPC, H1-10, H1-2, H1-3, H1-4, H2AC25, H4C3, HACD4, HADHA, HAVCR2, HBB, HBP1, HBS1L, HCK, HCLS1, HDAC2, HDAC3, HDGF, HDLBP, HEBP1, HEBP2, HECA, HECTD1, HELZ, HERC1, HHEX, HIF1A, HIGD2A, HIPK1, HIPK2, HK2, HLA-C, HLA-DMA, HLA-DMB, HLA-DPA1, HLA-DPB1, HLA-DQA1, HLA-DRB1, HLA-DRB5, HLA-E, HLA-F, HM13, HMGA1, HMGB1, HMGB2, HMGN1, HMGN2, HMGN3, HMOX1, HNRNPA0, HNRNPA1, HNRNPA2B1, HNRNPA3, HNRNPC, HNRNPD, HNRNPH1, HNRNPH3, HNRNPL, HNRNPM, HNRNPR, HNRNPU, HSBP1, HSD17B10, HSD17B11, HSP90AA1, HSP90AB1, HSP90B1, HSPA5, HSPA8, HSPB1, HSPD1, IAH1, ICAM1, ICAM3, IDH2, IDI1, IDS, IER3, IER5, IFI16, IFI27L2, IFI30, IFI6, IFITM2, IFITM3, IFNGR2, IFRD1, IGBP1, IGF2BP2, IGFBP7, IGSF6, IK, IL17RA, ILF2, ILF3, IMPDH1, IMPDH2, INPP5D, INSIG1, INSIG2, INTS6, IQGAP2, IRAK1, IREB2, IRF2BP2, IRF7, IRF8, ISG15, IST1, ITCH, ITGA4, ITGA5, ITGAM, ITGB2, ITM2B, ITM2C, ITSN2, JARID2, JMJD1C, JOSD1, JUN, JUNB, JUND, KANSL1, KAT6A, KCMF1, KCTD12, KDELR1, KDM2A, KDM3A, KDM6B, KHDRBS1, KIAA0930, KIF5B, KLF10, KLF13, KLF2, KLHL24, KMT2A, KMT2C, KMT2E, KPNB1, KRAS, KRR1, KRTCAP2, KTN1, KYNU, LAMTOR1, LAMTOR2, LAMTOR4, LAP3, LAPTM4A, LAPTM5, LARP7, LAT2, LCOR, LCP1, LDHA, LDHB, LENG8, LEPROT, LEPROTL1, LGALS1, LGALS2, LGALS3, LGALS8, LGALS9, LILRA2, LILRB2, LILRB3, LILRB4, LIMD2, LIMS1, LITAF, LMO2, LPGAT1, LPP, LRP1, LRPAP1, LRRC25, LSM12, LSM3, LSM4, LSM5, LSM6, LSM7, LSP1, LST1, LTA4H, LUC7L2, LUC7L3, LY6E, LY86, LY96, LYPLA1, LYZ, M6PR, MACF1, MACROH2A1, MAFG, MAGT1, MAN1A2, MAP2K1, MAP3K2, MAP4K4, MAP7D1, MAPK1, MAPK6, MAPKAPK2, MAPKAPK3, MARCKS, MAT2A, MAZ, MBNL1, MBTPS1, MDH1, MDH2, MDM2, MDM4, MECP2, MED13, MED13L, MED4, MEF2C, MEF2D, METAP2, MFSD12, MGAT1, MGST1, MGST2, MGST3, MIDEAS, MIEN1, MIER1, MIF, MIS18BP1, MKLN1, MKNK2, MLXIP, MMADHC, MNDA, MORC3, MORF4L2, MPC2, MPEG1, MPG, MPP1, MPST, MRFAP1, MRPL11, MRPL20, MRPL34, MRPL47, MRPL51, MRPL52, MRPL54, MRPL55, MRPL57, MRPS15, MRPS21, MRPS34, MRPS6, MS4A6A, MS4A7, MSL1, MSN, MT2A, MTCH1, MTSS1, MVP, MX1, MX2, MYD88, MYDGF, MYH9, MYL12A, MYL6, MYLIP, MYO1F, MYO9B, MZT2A, MZT2B, N4BP2L1, N4BP2L2, NAA10, NAA38, NAAA, NAGK, NAIP, NAMPT, NAP1L1, NAP1L4, NAPA, NAPRT, NASP, NCF1, NCF2, NCF4, NCKAP1L, NCOA3, NCOA4, NCOR1, NCOR2, NDFIP1, NDRG1, NDUFA1, NDUFA10, NDUFA12, NDUFA13, NDUFA3, NDUFA6, NDUFAB1, NDUFAF3, NDUFB1, NDUFB10, NDUFB2, NDUFB3, NDUFB5, NDUFB7, NDUFB8, NDUFB9, NDUFC1, NDUFC2, NDUFS2, NDUFS3, NDUFS6, NDUFS7, NDUFS8, NDUFV1, NDUFV2, NECAP1, NEDD9, NEMF, NFAT5, NFATC2IP, NFKB1, NGLY1, NHERF1, NHP2, NIN, NINJ1, NIPBL, NKTR, NLRP3, NME2, NME3, NMI, NOL7, NONO, NOP10, NOP58, NPC2, NPM1, NR1D2, NR1H2, NR3C1, NR4A2, NRGN, NRIP1, NSA2, NSD1, NUCB1, NUCB2, NUCKS1, NUCLEOLIN, NUDC, NUDT1, NUFIP2, NUP214, NUTF2, NXT1, OAZ1, OCIAD1, OGT, OLA1, OSTC, OSTF1, OTUD1, OXSR1, P4HA1, P4HB, PA2G4, PABPN1, PAFAH1B2, PAG1, PAK1, PAK2, PAN3, PARK7, PARP14, PARP8, PARVG, PBRM1, PCF11, PCIF1, PCM1, PDCD2, PDCD4, PDCD6, PDIA3, PDIA6, PDK1, PDLIM1, PDLIM7, PDS5A, PDS5B, PDXK, PEBP1, PEDS1, PFDN1, PFDN2, PFN1, PGAM1, PGD, PGK1, PGLS, PGP, PHACTR1, PHB1, PHB2, PHC2, PHF1, PHF20, PHF20L1, PHF3, PHIP, PHPT1, PIK3AP1, PIK3CB, PIK3CG, PIK3R1, PIK3R5, PILRA, PIN1, PJA2, PKM, PLAC8, PLAUR, PLCG2, PLD4, PLEKHB2, PLEKHO1, PLIN2, PLSCR1, PLXDC2, PLXNB2, PMAIP1, PMPCB, PNISR, PNKD, PNN, PNPLA8, PNRC1, PNRC2, POLE3, POLE4, POLK, POLR1D, POLR2B, POLR2E, POLR2G, POLR2L, POU2F2, PPA1, PPDPF, PPHLN1, PPIP5K2, PPM1A, PPM1G, PPP1CB, PPP1CC, PPP1R10, PPP1R12A, PPP1R14B, PPP1R15A, PPP1R15B, PPP2R5C, PPP3R1, PPP4R2, PPP4R3A, PPP6R1, PPT1, PPTC7, PRDM2, PRDX1, PRDX3, PRDX5, PRELID1, PRKAG2, PRKCB, PRKCSH, PRKDC, PRMT1, PRMT2, PRNP, PRP4K, PRPF38B, PRPF40A, PRR13, PRRC2C, PSAP, PSIP1, PSMA1, PSMA2, PSMA3, PSMA4, PSMA5, PSMA7, PSMB1, PSMB10, PSMB2, PSMB3, PSMB6, PSMB8, PSMB9, PSMC1, PSMC5, PSMC6, PSMD11, PSMD12, PSMD13, PSMD2, PSMD4, PSMD7, PSMD8, PSME1, PSME2, PSME4, PSMF1, PSMG2, PSPC1, PSTPIP1, PTAFR, PTAR1, PTEN, PTGER2, PTGER4, PTGES3, PTP4A1, PTP4A2, PTPN12, PTPN18, PTPN6, PTPN7, PTPRE, PUM1, PUM2, PURB, PXK, PYCARD, PYGL, RAB10, RAB11A, RAB11FIP1, RAB14, RAB21, RAB27A, RAB31, RAB32, RAB34, RAB4A, RAB8B, RABGGTB, RAD21, RAD23A, RALA, RALBP1, RALGDS, RAN, RANBP1, RANBP2, RAP1A, RAP2C, RAPGEF1, RARA, RASGRP2, RASSF1, RASSF2, RASSF4, RASSF5, RB1CC1, RBBP4, RBBP6, RBBP7, RBCK1, RBM22, RBM25, RBM26, RBM33, RBM39, RBM4, RBM47, RBM5, RBM6, RBMS1, RBMX, RBPJ, RCC2, REEP5, REL, RER1, REST, RETN, RFC1, RGCC, RGS10, RGS19, RGS2, RHOB, RHOC, RHOG, RICTOR, RIF1, RIT1, RLF, RLIM, RNASEH2B, RNASEK, RNASET2, RNF10, RNF11, RNF13, RNF181, RNF19A, RNH1, RNMT, RNPEP, ROMO1, RPL14, RPL17, RPL31, RPL34, RPL36A, RPS10, RPS17, RPS27, RPS5, RPS6KA3, RPSA, RRBP1, RREB1, RSF1, RSL24D1, RSRC2, RSRP1, RTF1, RUNX1, RUNX2, RUNX3, RWDD1, RXRA, RYBP, S100A10, S100A11, S100A12, S100A4, S100A6, S100A8, S100A9, SAMD4B, SAMHD1, SAP30, SAR1A, SAR1B, SASH3, SAT1, SATB1, SBDS, SBNO1, SCAF11, SCAF4, SCAMP2, SCARB2, SCFD1, SCNM1, SCP2, SCPEP1, SDCBP, SDF4, SDHB, SDHC, SDHD, SEC22B, SEC24A, SEC24D, SEC31A, SEC61A1, SEC61B, SEC61G, SEC63, SECISBP2, SELL, SEMA4D, SENP6, SERBP1, SERF2, SERINC3, SERPINB6, SERTAD1, SERTAD2, SET, SETD2, SETX, SF1, SF3A3, SF3B1, SFPQ, SFSWAP, SFT2D2, SGK1, SH2B3, SH3BGRL, SH3BGRL3, SH3BP1, SH3GLB1, SHISA5, SIGIRR, SIK3, SKAP2, SKIL, SLC11A1, SLC25A36, SLC25A37, SLC25A5, SLC2A3, SLC31A2, SLC35E1, SLC36A4, SLC38A2, SLC44A1, SLC5A3, SLC6A6, SLC7A7, SLIRP, SLK, SLTM, SMAD3, SMAP2, SMARCA2, SMARCA5, SMARCC1, SMC3, SMC4, SMC5, SMCHD1, SMDT1, SMG1, SMIM3, SMIM7, SMNDC1, SND1, SNRNP200, SNRNP70, SNRPA, SNRPA1, SNRPC, SNRPD1, SNRPD3, SNRPF, SNX17, SNX2, SNX6, SOAT1, SOD1, SOD2, SOS2, SOX4, SPAG9, SPCS1, SPCS2, SPEN, SPG21, SPG7, SPI1, SPINT2, SPN, SPNS1, SPPL2A, SQSTM1, SRA1, SREK1, SRI, SRP14, SRP72, SRSF1, SRSF10, SRSF11, SRSF2, SRSF3, SRSF4, SRSF6, SRSF9, SS18L2, SSB, SSBP1, SSBP4, SSH2, SSNA1, SSR1, SSR2, ST13, STAG2, STAT2, STAT6, STING1, STK24, STMN1, STT3B, STUB1, STX10, STX11, STX16, STXBP2, SUGP2, SULT1A1, SUMO1, SUMO2, SUPT4H1, SUPT5H, SURF1, SURF4, SUZ12, SYNCRIP, SYNGR2, SYPL1, SZRD1, TAB2, TAF10, TAF1D, TAGLN2, TALDO1, TANK, TAOK1, TAOK3, TARDBP, TBCA, TBCB, TBK1, TBL1XR1, TBXAS1, TCEA1, TCERG1, TCIRG1, TCP1, TECR, TERF2IP, TFG, TFRC, TGFB1, THEMIS2, THOC2, TIAL1, TIMM13, TIMM17A, TIMM17B, TIMM8B, TIMP1, TIPARP, TKT, TLE3, TLN1, TLR2, TM9SF3, TMBIM4, TMCO1, TMED2, TMED5, TMEM123, TMEM147, TMEM14B, TMEM14C, TMEM160, TMEM165, TMEM167A, TMEM170A, TMEM170B, TMEM179B, TMEM205, TMEM219, TMEM230, TMEM256, TMEM50A, TMEM87A, TMF1, TMOD3, TMPO, TMSB10, TMSB4X, TNFAIP2, TNFRSF14, TNFRSF1A, TNFRSF1B, TNFSF10, TNFSF13B, TNIP1, TNKS2, TNRC6B, TOB1, TOMM22, TOP2B, TOR1AIP2, TOX4, TPI1, TPM3, TPP1, TPP2, TPR, TPT1, TRA2A, TRA2B, TRABD, TRAF3IP3, TRAM1, TRAPPC1, TREM1, TRIM25, TRIM28, TRIM33, TRIM38, TRIP12, TRMT1, TSC22D3, TSPO, TTC14, TTC19, TTC3, TUBA1A, TUBA1B, TUBB, TXN, TXN2, TXNDC11, TXNDC17, TXNL1, TXNRD1, TYMP, TYROBP, U2SURP, UBA2, UBA6, UBE2D1, UBE2D3, UBE2E1, UBE2H, UBE2I, UBE2J1, UBE2K, UBE2L3, UBE2L6, UBE2M, UBE2Q2, UBE2R2, UBE2S, UBE2Z, UBE3A, UBL5, UBN1, UBP1, UBR5, UBXN6, UBXN7, UCP2, UFC1, UFM1, UHMK1, UNC119, UPF3A, UPP1, UQCR10, UQCR11, UQCRC1, UQCRC2, UQCRQ, URI1, USP14, USP16, USP22, USP33, USP34, USP47, USP48, USP9X, UTRN, UVRAG, VAMP2, VAMP5, VAMP8, VCAN, VDAC1, VDAC3, VEGFA, VMP1, VOPP1, VPS13C, VPS28, VPS29, VPS35, VPS51, VTI1B, WAC, WARS1, WAS, WASF2, WBP11, WDFY1, WDFY2, WDR26, WDR45B, WDR82, WDR83OS, WHAMM, WIPI2, WTAP, XBP1, XPO1, XRCC5, XRCC6, XRN1, YAF2, YBX1, YBX3, YME1L1, YPEL3, YPEL5, YTHDC1, YTHDF2, YTHDF3, YWHAB, YWHAE, ZBED11, ZBTB1, ZBTB11, ZBTB43, ZC3HAV1, ZCCHC2, ZEB2, ZFAND3, ZFC3H1, ZFP36, ZFP36L1, ZFP36L2, ZFR, ZMAT2, ZMIZ1, ZMYM2, ZNF207, ZNF281, ZNF292, ZNF326, ZNF385A, ZNF451, ZNF644, ZNF791, ZNF800, ZNHIT1, ZRANB2, ZYX
